Paper: PMC4132181
Source: Rummagene, which extracts columns of genes from supplementary tables. Genes are given as human symbols even where the study used another organism, and not in the table's order.

Column: supp_g3.114.012120_FileS3.xlsx-Sheet1-Unnamed_0
Caption: Supporting Information
Genes (373): ADRM1, AEN, AGA, AKT1, AMBRA1, AMFR, ARIH1, ARIH2, ARSA, ARSB, ASAH1, ATG10, ATG12, ATG13, ATG14, ATG16L1, ATG3, ATG4A, ATG4B, ATG4C, ATG5, ATG7, ATG9A, ATM, BAP1, BECN1, BIRC7, BLTP3A, BLTP3B, BNIP3, BNIP3L, BRCC3, BTRC, CAPN1, CBL, CBLL1, CHFR, COG1, COG2, COG3, COG4, COG5, COG6, COG7, COP1, CRYAA, CRYAB, CTNS, CTSA, CTSC, CTSD, CTSG, CTSK, CTSV, DAP, DAPK1, DAPK3, DNAJA1, DNAJA2, DNAJA3, DNAJA4, DNAJB11, DNAJB12, DNAJB13, DNAJB14, DNAJB2, DNAJB4, DNAJB5, DNAJB6, DNAJB8, DNAJB9, DNAJC1, DNAJC10, DNAJC11, DNAJC12, DNAJC13, DNAJC15, DNAJC16, DNAJC17, DNAJC18, DNAJC19, DNAJC2, DNAJC21, DNAJC24, DNAJC27, DNAJC28, DNAJC3, DNAJC30, DNAJC5, DNAJC5B, DNAJC6, DNAJC7, DNAJC8, DNAJC9, DNM1L, DTL, E2F1, FBXO11, FBXW7, FOXO3, FUCA1, FUNDC1, FUNDC2, FYCO1, GAA, GABARAPL2, GALC, GALNS, GFER, GLA, GLB1, GM2A, GNS, GOPC, GPX1, GPX2, GPX4, GUSB, HACE1, HECTD1, HECTD2, HECTD3, HECTD4, HECW1, HECW2, HERC1, HERC2, HERC3, HEXA, HEXB, HGSNAT, HIF1A, HMGB1, HSP90AA1, HSP90AB1, HSP90B1, HSPA12A, HSPA13, HSPA14, HSPA1A, HSPA4, HSPA4L, HSPA5, HSPA8, HSPA9, HSPB1, HSPB2, HSPB3, HSPB7, HSPB8, HSPBAP1, HSPBP1, HTRA2, HYAL1, IDS, IDUA, ITCH, JUN, LAMP1, LAMP2, LAMP3, LAMP5, LIPA, LNX1, LNX2, LTN1, MANBA, MAP1LC3A, MAP1LC3B, MAP1LC3C, MCOLN1, MDM2, MFF, MFN1, MFN2, MGRN1, MIB1, MIB2, MSRA, MTFR1, MTMR3, MTOR, MUL1, MYLIP, NAF1, NAGA, NAGPA, NEDD4, NEDD4L, NFKB1, NPC1, NPC2, OPTN, PARL, PARP1, PEX14, PIK3C3, PIK3CB, PINK1, PJA2, POLRMT, PPARGC1A, PPT1, PRDX3, PRKAA1, PRKAA2, PRKAB1, PRKAB2, PRKAG1, PRKAG2, PRKAG3, PRKN, PSAP, PSEN1, PSEN2, PSMA1, PSMA2, PSMA3, PSMA4, PSMA5, PSMA6, PSMA7, PSMB1, PSMB2, PSMB3, PSMB4, PSMB7, PSMC1, PSMC2, PSMC3, PSMC3IP, PSMC5, PSMC6, PSMD1, PSMD10, PSMD11, PSMD12, PSMD13, PSMD14, PSMD2, PSMD3, PSMD4, PSMD5, PSMD6, PSMD7, PSMD9, PSME3, PSME4, PSMF1, PSMG1, PSMG2, PSMG3, PTEN, RAB24, RAB32, RAB33B, RAB7A, RAB9A, RALBP1, RB1CC1, RBX1, RCHY1, RFFL, RFWD3, RNF19A, RNF19B, RNF20, RNF34, RNF8, SIAH1, SIAH2, SIRT1, SIRT2, SIRT3, SIRT4, SIRT6, SKP2, SLC17A5, SMPD1, SMURF1, SMURF2, SNX4, SOD2, SQSTM1, STX11, STX12, STX16, STX17, STX18, STX19, STX2, STX3, STX6, STX7, STX8, STXBP1, STXBP3, STXBP4, STXBP5, STXBP5L, STXBP6, TBC1D25, TFAM, TFB1M, TFB2M, TFEB, TOP1MT, TPP1, TXN2, TXNRD2, UBA3, UBA5, UBA6, UBA7, UBB, UBE2A, UBE2B, UBE2C, UBE2D1, UBE2D3, UBE2E1, UBE2E3, UBE2F, UBE2G2, UBE2H, UBE2I, UBE2J1, UBE2J2, UBE2L3, UBE2M, UBE2N, UBE2O, UBE2Q1, UBE2Q2, UBE2R2, UBE2T, UBE2V1, UBE2V2, UBE2W, UBE2Z, UBE3A, UBE3B, UBE3C, UBE3D, UBE4A, UBE4B, UBFD1, UBIAD1, UBL3, UBLCP1, UBOX5, UBQLN1, UBQLN4, UBR1, UBR2, UBTD1, UBTD2, UHRF2, ULK1, ULK2, UVRAG, VAMP3, VAMP7, VCP, VHL, VMP1, WIPI1, WWP1, WWP2, XBP1, YWHAZ, ZNRF2, ZNRF3

Column: supp_g3.114.012120_FileS2.xlsx-Sheet1-Unnamed_0
Caption: Supporting Information
Genes (670): AADAT, AASS, ABAT, ABCB10, ABCB6, ABCD2, ABCD3, ABCF2, ABHD10, ABHD11, ACAA1, ACAA2, ACACA, ACACB, ACAD11, ACAD8, ACAD9, ACADL, ACADS, ACADSB, ACAT1, ACAT2, ACO1, ACO2, ACOT9, ACOX3, ACP6, ACSL1, ACSL4, ACSL5, ACSM3, ACSS1, ACYP2, ADCK1, ADCK2, ADHFE1, ADSL, AFG1L, AFG3L2, AGMAT, AGPAT5, AGPS, AGR2, AGXT, AGXT2, AIFM1, AIFM2, AIFM3, AK2, AK3, AKAP1, AKAP10, AKR7A2, ALAS1, ALDH18A1, ALDH1L2, ALDH2, ALDH3A2, ALDH4A1, ALDH5A1, ALDH6A1, ALDH7A1, ALDH9A1, AMACR, AMT, ARG2, ARMC1, AS3MT, ASAH2, ATAD1, ATP10D, ATP5F1A, ATP5F1B, ATP5F1C, ATP5F1D, ATP5MC1, ATP5MC2, ATP5MC3, ATP5MF, ATP5MK, ATP5PB, ATP5PD, ATP5PF, ATP5PO, ATPAF1, ATPAF2, AUH, AURKAIP1, BBOX1, BCAT1, BCKDHB, BCL2, BCL2L13, BCS1L, BDH1, BID, BPHL, C1QBP, CA5B, CASP8, CBR4, CCDC51, CCDC90B, CCT7, CERK, CHAT, CHCHD1, CHCHD2, CHCHD3, CHCHD4, CKMT1A, CKMT2, CLIC4, CLPB, CLPX, CLYBL, COMT, COMTD1, COQ10B, COQ2, COQ3, COQ4, COQ5, COQ6, COQ7, COQ9, COX10, COX11, COX15, COX17, COX18, COX4I1, COX5A, COX6A1, COX6C, COX7A2, COX7A2L, COX7C, COX8A, COXFA4, CPOX, CPS1, CPT1A, CPT2, CRAT, CRLS1, CROT, CRY1, CS, CTPS2, CYB5B, CYB5R2, CYC1, CYP11A1, CYP24A1, CYP27A1, DACT2, DAP3, DARS2, DBT, DCAKD, DDAH1, DDX28, DECR1, DGUOK, DHODH, DHRS1, DHTKD1, DHX29, DIABLO, DLAT, DLD, DLST, DMAC2L, DMGDH, DNAJA3, DNAJC11, DNAJC15, DRG2, DUS2, DUSP26, DUT, EARS2, ECH1, ECHDC3, ECHS1, EEFSEC, EFHD1, EHHADH, ELAC2, ELN, ETFA, ETFDH, ETFRF1, ETHE1, FAHD1, FAHD2A, FARS2, FASN, FASTK, FASTKD2, FASTKD4, FDPS, FDX1, FECH, FH, FKBP8, FOXRED1, FPGS, FUNDC1, FUNDC2, FXN, GALC, GATM, GCAT, GFER, GFM1, GFM2, GHITM, GLDC, GLRX, GLRX5, GLS, GLUD1, GLYCTK, GMPPB, GNG5, GOT2, GPAM, GPD1, GPD2, GPT2, GPX1, GPX4, GRPEL1, GRPEL2, GRSF1, GSR, GSTK1, GTPBP8, GUF1, HADH, HADHA, HADHB, HAGH, HAO2, HCCS, HDDC2, HDHD5, HEMK1, HIBADH, HIBCH, HINT2, HK1, HK2, HK3, HMGCL, HMGCS2, HSCB, HSD17B4, HSDL1, HSDL2, HSPA9, HSPB7, HSPD1, HSPE1, HTRA2, IARS2, IDE, IDH1, IDH2, IDH3A, IDH3B, IMMT, IQCE, IREB2, ISCU, IVD, KARS1, KGD4, KIF1B, KRT5, KYNU, L2HGDH, LACTB, LACTB2, LAMTOR5, LAP3, LARS2, LDHA, LDHB, LDHD, LIAS, LIPT1, LONP1, LRPPRC, LYRM1, LYRM2, LYRM4, MAOA, MAOB, MARS2, MAT2B, MCAT, MCCC1, MCCC2, MCEE, MCUR1, MDH1, MDH2, ME1, ME3, MECR, MFN1, MFN2, MICU2, MIEF1, MIPEP, MIX23, MLYCD, MMUT, MPC1, MPC2, MPST, MPV17, MRM1, MRM2, MRM3, MRPL1, MRPL10, MRPL13, MRPL14, MRPL15, MRPL16, MRPL17, MRPL18, MRPL2, MRPL20, MRPL21, MRPL22, MRPL23, MRPL24, MRPL28, MRPL3, MRPL30, MRPL32, MRPL35, MRPL37, MRPL38, MRPL39, MRPL40, MRPL41, MRPL44, MRPL46, MRPL47, MRPL48, MRPL51, MRPL53, MRPL54, MRPL55, MRPL58, MRPL9, MRPS10, MRPS11, MRPS12, MRPS14, MRPS15, MRPS16, MRPS17, MRPS18A, MRPS18C, MRPS2, MRPS21, MRPS22, MRPS23, MRPS25, MRPS26, MRPS27, MRPS30, MRPS31, MRPS33, MRPS34, MRPS35, MRPS5, MRPS6, MRPS7, MRPS9, MRRF, MSRA, MT-ATP6, MTARC2, MTCH1, MTCH2, MTERF2, MTERF3, MTFMT, MTFR1, MTG2, MTHFD1, MTHFD2, MTHFD2L, MTHFS, MTIF2, MTIF3, MTO1, MTRF1, MTRF1L, MTX2, MUTYH, NARS1, NARS2, NCOA4, NDUFA1, NDUFA10, NDUFA12, NDUFA2, NDUFA5, NDUFA8, NDUFA9, NDUFAB1, NDUFAF1, NDUFB10, NDUFB3, NDUFB4, NDUFB5, NDUFB6, NDUFB8, NDUFB9, NDUFC2, NDUFS1, NDUFS2, NDUFS3, NDUFS4, NDUFS5, NDUFS6, NDUFS7, NDUFS8, NDUFV2, NDUFV3, NEU4, NFS1, NFU1, NFXL1, NIF3L1, NIPSNAP2, NIPSNAP3A, NIT1, NLN, NLRX1, NME1, NME2, NME3, NME4, NME6, NNT, NRDC, NT5C3A, NT5M, NUBPL, NUDT13, NUDT19, NUDT2, NUDT8, OAT, OCIAD1, ODAD2, OGDH, OGDHL, OGG1, OMA1, OPA1, OSGEPL1, OTC, OXCT1, OXNAD1, OXR1, OXSM, PACRG, PAK5, PANK2, PARL, PARS2, PCBD2, PCCA, PCCB, PCK2, PDHA1, PDHB, PDHX, PDK1, PDK3, PDK4, PDP2, PDPR, PDSS1, PDSS2, PGS1, PHB1, PHB2, PHYH, PHYHIPL, PHYKPL, PINK1, PISD, PITRM1, PLPBP, PMPCA, PMPCB, PNKD, PNPT1, POLG, POLG2, POLRMT, PPA2, PPIF, PPM1K, PPTC7, PRDX1, PRDX3, PRDX6, PRODH, PRSS35, PTCD3, PTGES2, PTGR3, PTRH2, QDPR, QRSL1, RAB11A, RAB11B, RAB11FIP5, RAB24, RAB32, RAB35, RAB8B, RARS1, RDH14, REXO2, RFK, RHOT1, RHOT2, RIDA, RILP, RMND1, RNASEH1, RPL35A, RPS14, RPS15A, RPUSD4, RTN4IP1, SAMM50, SARDH, SCCPDH, SCO1, SCP2, SDHA, SDHAF3, SDHB, SDHC, SDHD, SDSL, SECISBP2, SERHL2, SFXN1, SFXN2, SFXN3, SFXN4, SFXN5, SHMT1, SIRT3, SIRT5, SLC16A1, SLC25A1, SLC25A10, SLC25A12, SLC25A13, SLC25A14, SLC25A15, SLC25A16, SLC25A17, SLC25A19, SLC25A21, SLC25A22, SLC25A24, SLC25A25, SLC25A26, SLC25A28, SLC25A29, SLC25A3, SLC25A30, SLC25A32, SLC25A33, SLC25A36, SLC25A37, SLC25A38, SLC25A39, SLC25A4, SLC25A40, SLC25A42, SLC25A43, SLC25A46, SLC25A6, SLC30A6, SNPH, SOD1, SOD2, SPR, SPTLC2, SQOR, SSBP1, STAR, STOML2, SUCLA2, SUCLG1, SUCLG2, SUPV3L1, SURF1, TAP1, TATDN3, TCIRG1, TDRKH, TFAM, TFB1M, TFB2M, THEM5, THG1L, TIMM10, TIMM13, TIMM17A, TIMM22, TIMM23, TIMM44, TIMM50, TIMM8A, TMEM11, TMEM126A, TMEM65, TMEM70, TMTC1, TOMM20, TOMM34, TOMM40L, TOMM70, TOP1MT, TRAP1, TRIAP1, TRIT1, TRMT10C, TRMU, TRNT1, TSHZ3, TSPO, TST, TTC19, TWNK, TXN, TXN2, TXNRD1, TXNRD2, UNG, UQCRC1, UQCRC2, UQCRFS1, UQCRH, UXS1, VAMP1, VDAC1, VDAC2, YARS2, YME1L1
